Source: Rummagene, which extracts columns of genes from supplementary tables. Genes are given as human symbols even where the study used another organism, and not in the table's order.

Genes (8): F3, F8, F10, ATP5PF, F2, F5, F9, F7
Column: 41598_2023_Article_49062.nxml--Feature_index
Caption: two for the Trendelenburg position, and one for the inter-position correlation (Table 2). Table **3**  Statistical analysis for selected feature shown in Table 1 (“v” indicates features selected using LASSO feature selection)F1F2F3F4F5F6F7F8F9F10

Paper: PMC10711018
